Source: Rummagene, which extracts columns of genes from supplementary tables. Genes are given as human symbols even where the study used another organism, and not in the table's order.

Genes (43): CASP4 CBX3 CCNL1 CDCA7 CHD2 COL16A1 COL27A1 COL4A6 COL7A1 DNALI1 DSC3 ELMO3 EZH2 FUBP1 GATA3 HNRNPA2B1 HNRNPD HNRNPDL IFNLR1 KRT5 LAMA3 LAMC2 LUC7L3 MBD4 METTL3 MGP NFKBIZ NRXN1 OXTR PNN PTN RBBP8 RBM25 RBMX RUNX3 SFPQ SRSF1 SYCP2 ZNF107 ZNF207 ZNF692 ZNF711 ZNF789
Column: genes-05-00065.nxml--Symbol
Caption: at which these DMRs were found and marked were recorded in Table 2 and **Table 3**  DMRs within nulliparous hypermethylated genesNHSL2C16orf38 (PTX4)LRRC37A3C20orf200 (C20orf166-AS1)TPPPNELF139471653-139471895SAMD10CELSR1FZD1TNFRSF18SRMSCOBRA1

Genes (40): AFG2B AK5 ANKRD12 ASAP2 B4GALT5 CDC42BPA CNTN4 DACT1 DNAJC13 DPYD DYNC1I2 ELAVL4 FLRT2 FNIP2 GSK3B IL6ST INPP4B MAN1A1 MAN1A2 NEGR1 NLGN1 NOVA1 NR3C2 NUF2 OSBP PDE3A POU4F1 PPP2CA PRKAR2B PROX1 PTCHD4 REV3L ROBO1 SDK1 SKAP1 STIM2 SYT14 TICAM2 TTLL7 ZNF292
Column: genes-05-00065.nxml--Parous_Hypermethylated_Genes

Genes (10): CELSR1 FZD1 LRRC37A3 NELFB NHSL2 NSMF SAMD10 SRMS TNFRSF18 TPPP
Column: genes-05-00065.nxml--Nulliparous_Hypermethylated_Genes

Paper: PMC3978512
